Paper: PMC5929453
Gene lists read by software from the paper's tables and supplementary files (Rummagene). Names were converted to human gene symbols, whatever the organism studied; row order is not kept.

Column: oncotarget-09-20156.nxml--Member
Caption: Lysyl oxidase (LOX) is a copper-dependent monoamine oxidase in the extracellular matrix (ECM) [**1**]  Lysyl oxidase family memberLOXLOXL1LOXL2LOXL3LOXL4
Genes (5): LOXL1, LOX, LOXL3, LOXL4, LOXL2
